Paper: PMC4244910
Source: Rummagene, which extracts columns of genes from supplementary tables. Genes are given as human symbols even where the study used another organism, and not in the table's order.

Column: NIHMS586210-supplement-data_set_3.xlsx-Biochemical_Kd_nM-Unnamed_0; NIHMS586210-supplement-data_set_3.xlsx-Ratio_Kd_180_min-Unnamed_1
Caption: displaying time-dependent inhibition, which is suggestive of covalent binding (Extended Data Fig. 1a–c and **Supplementary Table 3**)  Supplementary Table 3 | THZ1 displays time-dependent inactivation of recombinant CDK7CDK7 is inhibited in a time-dependent manner. KD values were determined at three different time points (20, 60, and 180 minutes) for THZ1 and THZ1-R using the LanthaScreen® Eu Kinase Binding Assay for each individual kinase according to the manufacturer’s specifications. The ratio of the KD values generated at 20 and 180 minutes was used to assess whether kinases displayed time-dependent inactivation
Genes (9): CDK2 CDK7 IGF1R INSR MAP3K11 MAPK8 MERTK TBK1 TYK2

Column: NIHMS586210-supplement-data_set_2.xlsx-Sheet2-Kinase
Caption: probe, established CDK7 as the primary intracellular target of THZ1, but not of THZ1-R (**Supplementary Table 2**)  Supplementary Table 2 | KiNativ™ kinome profiling identifies CDK7 as a target of phenylamino-pyrimidine-based compoundsLoucy cells were treated with DMSO, THZ1 (1 µM), or THZ1-R (1 µM) for 4 hrs. PBS-washed cell pellets were flash frozen and subjected to KiNativ™ kinome profiling at ActivX Biosciences, Inc. according to their specifications using their desthiobiotin-ATP probe. Peptide sequences shown above belong to the indicated kinase(s) and were detected by mass spectrometry (MS) under DMSO control conditions following enrichment for biotinylated proteins by streptavidin pull down and subsequent proteolysis. Kinases labeled by the reactive desthiobiotin-ATP probe indicate that the kinase was accessible to desthiobiotin-ATP probe binding. Results shown are normalized to these paired DMSO controls and numbers represent the percentage (compared to DMSO control) of MS signal lost for sequences of an indicated kinase, eg – numbers approaching 100% indicate that test compound effectively out-competed the desthiobiotin ATP probe for binding to the kinase, resulting in decreased labeling and enrichment for peptides representing this kinase
Genes (109): AKT1 ARAF ATM ATR AURKB BRAF BTK CASK CDK11A CDK16 CDK17 CDK2 CDK4 CDK5 CDK6 CDK7 CDK8 CDK9 CHEK2 CLK3 CSK DGKA EIF2AK2 EIF2AK3 ERN1 FER FES FGR GCK GRK5 GSK3B IGF1R ILK INSR IRAK1 IRAK4 LATS1 LATS2 LIMK2 LYN MAP2K1 MAP2K3 MAP2K4 MAP2K5 MAP2K6 MAP2K7 MAP3K1 MAP3K11 MAP3K2 MAP3K21 MAP3K3 MAP3K4 MAP4K1 MAP4K5 MAPK9 MAPKAPK3 MARK2 MARK3 MARK4 MASTL MELK MKNK1 MLKL MST1 MTOR NEK1 NEK3 NEK4 NEK7 NEK8 NEK9 PAN3 PDK1 PI4KB PIK3C2B PIK3C3 PIK3CB PIKFYVE PIP4K2A PIP4K2B PIP4K2C PKD2 PLK1 PLK4 PRKAA1 PRKDC RAF1 RIPK1 RIPK3 RPS6KB2 SGK3 SIK3 SLK SMG1 SNRK STK10 STK11 STK24 STK3 STK38L SYK TBK1 TLK1 TLK2 TNK2 TP53RK ULK1 ULK3 ZAP70

Column: NIHMS586210-supplement-data_set_5.xlsx-Elastic_Net-FEATURE
Caption: regulation, suggesting the dominant activity of THZ1 was through modulation of transcription (Fig. 3b; **Supplementary Table 5**)  Supplementary Table 5 | Genomic features identified as predictors of response to CDK-7-IN-1 by elastic net regressionIC50 data was used to identify genomic features across 527 number of cell lines with available genomic data (mRNA, copy number variations and mutational data). For each gene association the frequency and the magnitude of the effect of the interaction are presented. Negative effects correspond to sensitivity features (for gene expression, high expression in sensitive cell lines for mutation presence of the mutation in sensitive cell lines). Functional enrichment analysis of the genomic features identified by elastic net regression. The functional enrichment tool (DAVID) from the National Institute of Allergy and Infectious Diseases was used to identify functional classes of genes enriched in the elastic net output
Genes (1033): ABCB1 ABCC3 ABCC6 ABCG2 ABRAXAS2 ABT1 ACADM ACO1 ACOX1 ACOX2 ADA ADAM9 ADARB1 ADARB2 ADCY8 ADCY9 ADGRB1 ADGRE2 ADGRL4 ADRA1A AFG2B AGTR1 AHCY AIRE AJAP1 AK1 AK2 AKAP11 AKAP3 AKR1A1 AKR1C1 AKR1C2 ALDH3A1 ALDH3A2 ALDH3B1 ALG9 ALOX12 ALPL AMOTL2 ANP32E ANXA2 ANXA3 APLNR APLP2 APOC1 AQP2 AQP5 AQP6 ARHGAP10 ARHGAP15 ARHGAP19 ARHGAP4 ARHGAP45 ARHGDIB ARHGEF10L ARHGEF2 ARHGEF5 ARHGEF6 ARHGEF9 ARID1A ARL14 ARL4D ARMC1 ARMCX5 ARNT ARRB1 ARSL ART3 ASB13 ASB9 ASCC2 ASPH ATF3 ATF5 ATG14 ATMIN ATOSB ATP11B ATP1A1 ATP1B1 ATP2B1 ATP5F1C ATP5F1D ATP5MC3 ATP5PD ATP6AP2 ATP6V0B ATP6V1D ATXN2L AZGP1 B3GAT1 B4GALT1 B4GALT4 BAHCC1 BASP1 BBS1 BCL11B BCL2 BCL2L2 BCOR BDKRB1 BFAR BIN1 BLM BLVRB BMI1 BNIP2 BRD1 BTAF1 BTC BTD BTN2A2 BTN3A1 C1QA C1QL1 C7 CA6 CAB39L CACNG4 CAD CAPN11 CAPN2 CAPZA1 CASK CAST CBX4 CCDC14 CCDC15 CCDC47 CCDC51 CCDC9 CCIN CCKAR CCL1 CCL16 CCL17 CCN6 CCNT2 CD1E CD28 CD53 CD55 CDC14B CDC16 CDC40 CDC42BPA CDC6 CDH1 CDK12 CDK13 CDS1 CDS2 CELF2 CELSR2 CEMIP2 CENPC CENPO CEP112 CEP135 CES2 CHAF1A CHIA CHML CHST12 CIAO3 CLCNKB CLEC4M CLGN CLIC3 CLIP1 CLK1 CLK2 CLK4 CLN5 CLN8 CLPP CMA1 CMTR1 CNNM1 CNTN2 CNTRL COASY COL14A1 COLGALT2 COMMD3 COPS4 COPS5 COPS7B CORO2B COX11 COXFA4L2 CPD CRBN CRK CRLF3 CSAD CSF2RA CSF3 CSNK2A1 CSTF2T CTBP1 CTNNA1 CTNNAL1 CTSC CTSZ CUEDC1 CUEDC2 CUX2 CXCL2 CXCL3 CXCR4 CYB5A CYFIP2 CYP19A1 CYP27B1 CYP39A1 DAO DCC DCHS2 DCK DCLRE1A DCLRE1C DCP1A DCPS DDHD2 DDX39A DEF6 DENND1C DENND4C DEPTOR DGKQ DHX32 DIMT1 DISC1 DLAT DLG2 DNAAF11 DNAH9 DNAJC15 DOC2B DOCK2 DOK3 DOK4 DOLK DOP1A DPYSL4 DR1 DSCC1 DUSP22 DXO DYNLT1 DYRK1B DZIP3 EDDM3A EDEM1 EEF2 EFHC1 EIF3E EIF4EBP1 EIF6 ELAVL1 ELOVL6 ELSPBP1 ENOX2 ENY2 EPAS1 EPB41L4B EPC1 EPHA4 EPHB3 EPHX1 EPPIN ERBB2 ERBB4 ERCC5 ETV2 EXOSC10 EXOSC9 EYA2 FABP1 FADS1 FAM107A FAM153A FAM168A FANCE FANCL FASTKD1 FASTKD4 FBXL12 FBXL14 FBXO46 FCHSD2 FGF2 FGF20 FH FLI1 FLT3 FMNL1 FMO2 FMO5 FNBP4 FNTA FOS FOXD3 FOXE1 FOXI1 FOXJ3 FRMD1 FTH1 FUBP1 FUT7 FUT8 G6PD GABRB1 GABRG2 GAK GALC GALE GALNT12 GAREM1 GATA6 GATAD1 GCG GDAP2 GFI1 GGT5 GIT2 GJC2 GLB1L GLE1 GLMN GMFG GML GNA12 GNA14 GNA15 GNAT3 GOLGA5 GOLGA7 GON4L GPC6 GPR153 GPR171 GPR35 GPR39 GPRC5C GPSM3 GPX2 GRB7 GREB1L GRIP1 GRPR GSR GUCA2B H2AZ1 H2BC14 H2BC21 H2BC9 H3C6 H4C13 H4C2 HADH HAPLN2 HCFC2 HCLS1 HDAC4 HDAC9 HDGFL3 HECA HIF1A HIP1R HMGN4 HMOX1 HNRNPD HNRNPH1 HNRNPL HNRNPR HOXA7 HOXC6 HPSE HRH1 HS2ST1 HS3ST3B1 HTATIP2 IBSP IDH1 IDH3B IFNAR2 IFT20 IGF1 IKBKB IKZF1 IL13RA1 IL13RA2 IL1RAPL2 IL22RA1 IL24 IL2RG IL3RA IL6 ILF3 IMPACT INSR IQCB1 ISLR ITGAL ITGB1 ITGB3BP ITGB5 ITGB6 ITK ITM2A ITPKA JARID2 JMJD1C KBTBD2 KCNA3 KCNAB2 KCNC4 KCNH4 KCNIP2 KCNJ10 KCNJ3 KCNK1 KCNV1 KDM4A KDSR KIAA0319 KIF15 KIF21B KIF2C KLF15 KLF5 KLK2 KPNA1 KRT10 KRT18 KRT5 KRT6B KRT8 KRT9 LAG3 LAIR1 LAIR2 LAMB4 LCP2 LDB2 LEF1 LEFTY2 LEPROT LGR5 LIFR LIMD1 LMBR1L LMCD1 LMO7 LPGAT1 LRCH4 LRP1 LRP2 LRRC40 LRRC8D LRRC8E LSM1 LSM2 LXN LY6E LY6H MAB21L2 MACO1 MAD1L1 MAEA MAGEA10 MAGEB2 MAGOH MAN2A2 MANF MAOA MAP9 MAPKAPK2 MAST3 MBD4 MBNL3 MCL1 MCOLN3 MDK MDM4 ME1 MED13L MED23 MED31 MED8 MEF2D MEPE MGST2 MIA2 MICAL2 MINAR1 MMACHC MMD MMP12 MORC3 MPC1 MPPE1 MRPL16 MRPL22 MRPL39 MRPL48 MRPS14 MRPS33 MSH5 MSL2 MSX2 MTARC1 MTF2 MTMR10 MTO1 MTR MTSS1 MTUS1 MUC3B MUSK MXD3 MYB MYC MYH9 MYO10 MYO1A MYO1E MYO1F MYOC MYOF N4BP2L1 NAP1L1 NAT8 NBEA NCAPD3 NCKAP1L NCOA3 NDE1 NDOR1 NDP NDST2 NDUFA7 NDUFS2 NELFA NEUROD6 NGLY1 NGRN NIPAL2 NIPSNAP2 NKTR NLGN4Y NMB NOD1 NOL12 NOL3 NOTCH1 NOTCH3 NOTCH4 NOVA1 NOX3 NOX4 NOX5 NPC1 NPEPL1 NPR3 NQO1 NR1I2 NRF1 NSD2 NSMCE2 NSUN3 NSUN7 NT5C2 NTNG1 NTRK1 NUBP1 NUBPL NUCB2 NUDT3 NUDT6 NUFIP1 NUP210 NUP54 OBP2A ODF2 OGFOD1 OGT OLR1 OPCML OR2B6 OR2H1 OR2J3 OR52A1 OR5I1 OR7C2 ORMDL2 OSBPL7 OTOR OTUD3 OTULINL OXSM P3H4 PAFAH1B2 PAN2 PANK4 PAOX PAPOLG PAX5 PAX6 PBRM1 PBX2 PCDH7 PCDH8 PCDHGA1 PCDHGA9 PCGF3 PCSK1 PCSK6 PCYOX1 PDCD1LG2 PDE1B PDGFRL PDHA2 PDPR PDS5A PDSS1 PEX14 PGAP3 PHACTR1 PHGDH PHKA1 PI3 PI4K2A PIGG PIM1 PIM2 PKMYT1 PLAC1 PLCL2 PLEKHM1 PLK4 PLXNB3 PMS1 POF1B POLA2 POLM POLQ POLRMT POP1 POU3F1 POU3F2 PPARG PPARGC1A PPIH PPP1R12B PPP1R1A PPP1R3D PPP1R8 PPP2R2D PPP3CB PPWD1 PREX2 PRKCA PRKCB PRKD1 PRSS12 PRSS8 PSMA7 PSMC5 PSMD7 PSME4 PTBP2 PTDSS1 PTGER3 PTK2B PTK6 PTPN12 PTPN6 PTPN7 PTPRZ1 PUM2 PYGB QRICH1 QTGAL R3HDM1 RAB27B RAB33A RABGGTB RAC2 RAD17 RAD21 RAD54B RALB RANBP17 RAPGEFL1 RARRES1 RASGRP2 RASL10A RASSF1 RAVER2 RBBP4 RBM12B RBM15 RBM15B RBM5 RBMY1A1 RBP1 RBPMS RCAN1 RCAN3 RCOR3 REG1B RERE RETN RFX5 RFXANK RGCC RGN RGS3 RHOBTB3 RHOH RIN1 RIOX2 RLN1 RNASE6 RND3 RNF128 RNF130 RNF44 RNF5 RORC RPA4 RPL10 RPL10A RPL15 RPL24 RPL3 RPL35A RPL39L RPL5 RPL9 RPLP2 RPRM RPS13 RPS20 RPS25 RPS6KA1 RPS6KA3 RPS8 RREB1 RSBN1 RTCA RUNX3 RUSC2 RWDD3 RXYLT1 S100A10 S100A11 S100A7 S100A8 S100PBP S1PR4 SAFB SAP30 SARAF SC5D SCD SCGB1D2 SCN1B SDC4 SEC14L4 SEC24C SEC31B SEMA4F SEMA6D SERINC3 SERPINF1 SERPINF2 SETD1A SETD2 SETD6 SF3A1 SF3B1 SFMBT1 SFRP1 SFRP4 SGCB SH2D3C SH2D4A SH3BP2 SH3GLB2 SHISAL1 SHMT1 SI SIRT1 SLC11A2 SLC12A3 SLC16A4 SLC16A8 SLC19A1 SLC19A3 SLC1A1 SLC22A4 SLC22A5 SLC24A3 SLC25A1 SLC27A5 SLC28A2 SLC35D2 SLC35H1 SLC38A6 SLC39A14 SLC43A3 SLC6A4 SLC7A4 SLCO1B1 SLCO1B3 SLCO1C1 SLCO5A1 SMARCC1 SMR3B SNAPC2 SNCG SNF8 SNRPB2 SOCS7 SORBS1 SOX5 SP4 SPA17 SPACA1 SPAG6 SPAG9 SPATA20 SPEN SPG21 SPIN2A SPINK4 SPN SPP2 SPR SQLE SQSTM1 SRD5A1 SRPK2 SRRM1 SRSF11 SRSF3 SRSF4 SRSF7 SS18 SS18L2 SSR3 SSTR5 STAB1 STAM2 STK38L STX10 STYXL1 SUB1 SUGP2 SULF1 SUPT3H SUPT6H SURF1 SVIL SYCP1 SYNGR4 SYNPO2 SYTL2 TAF2 TANC2 TARBP1 TARDBP TAS2R8 TBC1D9 TBX1 TBX19 TCEA1 TCF21 TCF3 TEAD1 TENT5C TERT TEX13B TEX264 TFF1 TFPI2 TGFBR3 TGS1 THRAP3 THYN1 TIA1 TICAM1 TJP1 TJP2 TLR1 TM6SF2 TMBIM6 TMEM131L TMEM14A TMEM39A TMEM39B TMEM45A TMEM63A TMEM97 TMLHE TMPRSS3 TNFAIP1 TNFAIP8 TNFRSF11A TNFRSF12A TNFRSF17 TNFRSF1B TNXB TOB1 TOLLIP TOM1 TOM1L1 TOP2B TP53I11 TPM3 TPP2 TRA2B TRAF3IP3 TRAIP TRAPPC12 TRIB1 TRIM2 TRIM62 TRIM9 TRIOBP TRIP6 TRMT13 TRPM2 TRPS1 TSC22D2 TSKU TSSK2 TTC23 TTF2 TTLL1 TTLL2 TTLL3 TUBA4B TUBG1 TUBGCP3 TUSC3 TUT4 TVP23B TXNRD1 TYK2 UAP1 UBA5 UBE2E1 UBE2I UBFD1 UBR2 UBR5 UPF3A UPK3A UPK3B USF2 USP21 USP48 UTP18 UXS1 VAC14 VAPB VAV1 VIP VIPR2 VPS13B VPS16 VTI1B WARS2 WAS WASHC5 WDR45B WDR47 WIPF1 WIPF2 WNT11 WRN WSB2 XCR1 YAP1 YARS2 YBX2 YEATS2 YIPF6 YJU2B YPEL1 ZBED4 ZBP1 ZBTB17 ZBTB48 ZC3H11A ZC4H2 ZDHHC7 ZIM2 ZKSCAN4 ZMYM4 ZNF10 ZNF107 ZNF117 ZNF135 ZNF142 ZNF143 ZNF177 ZNF184 ZNF202 ZNF211 ZNF22 ZNF266 ZNF273 ZNF274 ZNF343 ZNF428 ZNF443 ZNF468 ZNF507 ZNF518A ZNF536 ZNF573 ZNF589 ZNF592 ZNF692 ZNF710 ZNF81 ZW10
